Source: Rummagene, which extracts columns of genes from supplementary tables. Genes are given as human symbols even where the study used another organism, and not in the table's order.

Genes (5): IGF2 ITPR2 PRSS1 RBPJ RPS4Y1
Column: Table_2.xlsx-Ingenuity_Canonical_Pathways-Unnamed_4
Caption: Regulation Of The Epithelial Mesenchymal Transition In Development Pathway ( Figure 6C , asterisks, **Supplemental Table 2**)  Click here for additional data file

Genes (95): ADAM12 AIRE AKT2 AKT3 ALKBH5 ANXA7 BAHD1 BHLHA15 BIRC5 BMI1 BOK CDC73 CFTR CHD7 CIP2A CITED1 CLEC4G CR1L CTNNB1 CUX1 DDX20 EIF4G2 EPHB4 EPO ERBB2 FBXO32 FGF10 FMOD GAST GATA2 GDNF H1-6 HDAC5 ID1 IGF1 IGF2BP1 IGF2BP3 IGF2R IL10RA IL3 IL36R IL6R INPP5K ITGA5 KCTD11 KRT19 KRT8 LAMC1 LRP5 MBD2 MECOM MEP1B MLX MSTN MYOG NR5A2 NRG2 NTRK1 OSMR P2RY14 PHB1 PIK3C3 PLAG1 PLAGL2 PRNP PSMB1 PTCH1 PTF1A RAB1B RAD21 RARB RBPJ RBPJL RELA SCAP SETD2 SIX5 SLC9A3 SMO SOX2 SREBF2 SS18 SST STAT3 TBP TERF2IP TFAP2B TFAP4 TGFB1 TIMP1 TNFRSF11B WT1 YAP1 ZBED6 ZFP57
Column: Table_2.xlsx-Upstream_Regulator-2000-2020_QIAGEN_All_rights_reserved
Caption: Regulation Of The Epithelial Mesenchymal Transition In Development Pathway ( Figure 6C , asterisks, **Supplemental Table 2**)  Click here for additional data file

Genes (778): AAMDC ABCC3 ABHD14B ABHD17C ABHD2 ACAA2 ACSL5 ADAM28 ADIRF ADRA2A AGR2 AGR3 AHCY AHCYL2 AKR1B10 AKR1C3 AKR7A3 ALDH2 ALDH3A1 ALDOB ALKBH7 AMN ANG ANKRD22 ANTKMT ANXA10 ANXA13 ANXA2 ANXA3 ANXA4 AOC1 AP1M2 AP1S1 AP2S1 APOC1 APP APRT AQP3 AQP5 ARF5 ARHGDIB ARL14 ARPC1B ARPC3 ARSD ASAH1 ASL ASS1 ATOX1 ATP5F1D ATP5F1E ATP5IF1 ATP5MC1 ATP5MC2 ATP5MF ATP5MG ATP5MJ ATP5MK ATP5PD ATP5PF ATP5PO ATP6V1F ATP8B1 AXDND1 AZGP1 B2M B3GNT3 B3GNT7 BACE2 BAD BANF1 BATF BCAS1 BCL2L15 BEX2 BEX3 BEX4 BHLHE41 BICDL2 BIK BKGD BLOC1S1 BLVRB BPIFB1 BTF3 BTN3A2 C12orf57 C12orf75 C19orf33 C19orf53 C1QTNF12 C1orf21 C4BPB C9orf152 CA12 CA2 CA9 CAPG CAPN1 CAPN12 CAPN5 CAPN8 CAPN9 CAPNS1 CARD16 CAT CBLC CBR1 CCDC124 CCDC85B CCDC88B CCL15 CCL20 CCL28 CCS CD151 CD164 CD40 CD59 CD74 CDC42EP5 CDCA7 CEACAM5 CEACAM6 CENPV CES2 CETN2 CFB CFL1 CFTR CHCHD5 CHMP2A CHP1 CHPT1 CIAO2B CISD3 CKB CKLF CKMT1A CKMT1B CLDN18 CLDN2 CLIC1 CLIC3 CLINT1 CLPS CLRN3 CLTB CLU CMPK1 CMTM7 CNIH1 CNPY3 COA4 COL27A1 COMMD1 COMMD6 COQ9 CORO1B COTL1 COX14 COX16 COX4I1 COX5A COX5B COX6A1 COX6B1 COX6C COX7A2 COX7B COX7C COX8A COXFA4 CRACR2B CRB3 CREB3L1 CRYL1 CST3 CST6 CSTA CSTB CTDSPL CTSE CTSH CTSS CTTN CUTA CWC27 CXADR CXCL1 CXCL14 CXCL17 CXCL2 CXCL3 CYB5A CYBA CYP2S1 CYP3A5 CYSTM1 DBI DDAH1 DDAH2 DEFB1 DEGS2 DHRS3 DMAC1 DMBT1 DMKN DNM2 DNPH1 DPM3 DUOX2 DUOXA2 DYNLRB1 ECHS1 EDN1 EEF1A1 EIF3E EIF3F EIF3G EIF3K EIF6 ELF3 ELMO3 ELOB EPN1 EPS8L3 ERBB2 ERBB3 ERN2 ETFA ETFB ETHE1 F5 FABP6 FAM162A FAM177A1 FAM3D FAR1 FAU FBP1 FCGBP FCGRT FERMT1 FHIT FIS1 FKBP8 FMO5 FOLR1 FOXQ1 FTL FUOM FUT2 FXYD2 FXYD3 GABARAPL2 GABRP GALE GBP2 GBP3 GCHFR GCNT3 GFUS GLRX GMDS GOLM1 GOLM2 GPSM3 GPT GPX1 GPX2 GRN GSDMB GSTA1 GSTK1 GSTM3 GSTO2 GSTP1 GTF2H5 GUK1 H1-2 H2AJ H2BC12 H3-3A HBA1 HBA2 HBB HDHD3 HIGD1A HIGD2A HINT1 HINT2 HLA-A HLA-C HLA-DMA HLA-DMB HLA-DPA1 HLA-DPB1 HLA-DQB1 HLA-DRA HLA-DRB1 HLA-DRB5 HMGCS2 HNMT HOXB7 HPGD HSBP1 HSBP1L1 HSD17B2 ID1 IFI27 IFI27L2 IFITM1 IFITM2 IFITM3 IFT172 IFTAP IGLL5 IL18 IL1R2 IL20RA IL2RG IMPACT IQGAP2 ISOC2 JUNB KCNE3 KCNQ1 KGD4 KIF12 KRT19 KRT8 KRTCAP3 LAD1 LAMTOR4 LAMTOR5 LCN2 LDAF1 LEFTY1 LEMD1 LGALS2 LGALS3 LGALS4 LGALS9 LGMN LIMA1 LIPH LPAR6 LPCAT4 LRP5 LY6D LY6E LYNX1 LYPD2 LYZ MAP2K2 MAPK3 MARCKSL1 MDK MGLL MGMT MGST2 MGST3 MIA MICOS10 MICOS13 MKKS MLLT3 MLPH MMP1 MMP23B MMP28 MMP3 MMP7 MOSPD3 MPST MPZL2 MRPL11 MRPL23 MRPL27 MRPL52 MRPL54 MRPL57 MRPS21 MRPS33 MS4A8 MSLN MSMB MT-ATP6 MT-ATP8 MT-CO1 MT-CO2 MT-CO3 MT-CYB MT-ND1 MT-ND2 MT-ND3 MT-ND4 MT-ND4L MT-ND5 MT1F MTHFS MTLN MUC1 MUC5AC MUC5B MUCL3 MVB12A MYEOV MYL12A MYL12B MYL6 MYO6 MZT2A MZT2B NACA NAPRT NBEAL1 NDRG2 NDUFA1 NDUFA11 NDUFA12 NDUFA13 NDUFA2 NDUFA3 NDUFAF3 NDUFB10 NDUFB11 NDUFB2 NDUFB3 NDUFB4 NDUFB6 NDUFB7 NDUFC1 NDUFC2 NDUFS5 NDUFS6 NHERF1 NME1-NME2 NNMT NOB1 NOL3 NOP10 NOP53 NOSTRIN NPDC1 NPTN NQO1 NT5C NTHL1 NUCB1 NUDT8 NUTF2 OCEL1 OCIAD2 ONECUT2 ONECUT3 OST4 PAQR8 PBLD PDE4C PDLIM1 PDZK1IP1 PET100 PFDN5 PFDN6 PGAP4 PGC PGLS PHACTR3 PHGR1 PHLDA2 PI3 PIGR PKDCC PLA2G10 PLAAT4 PLAC8 PLBD1 PLLP PLS1 PLSCR1 PNPLA2 PNPLA4 POLD4 POLR2I POLR2L PPA1 PPCS PPDPF PPIA PPP1R14D PPP1R16A PPP2R1A PRDX5 PRKACB PRMT7 PRR13 PRR15L PRSS21 PRXL2B PSCA PSENEN PSMA5 PSMB10 PSMB8 PSME1 PSME2 PTRHD1 PYCARD QPCT RAB11A RAB25 RABAC1 RAC1 RACK1 RARRES1 RASSF7 RBM3 REG4 RETREG1 REX1BD RGS10 RGS5 RHOA RHOC RNASE1 RNASET2 RNF128 RNF187 RNF7 ROMO1 RPL10 RPL10A RPL11 RPL12 RPL13 RPL13A RPL14 RPL17 RPL18 RPL18A RPL19 RPL22 RPL23 RPL23A RPL24 RPL27 RPL27A RPL28 RPL29 RPL30 RPL31 RPL32 RPL34 RPL35 RPL35A RPL36 RPL36A RPL36AL RPL37 RPL37A RPL38 RPL39 RPL41 RPL5 RPL7A RPL9 RPLP1 RPLP2 RPS10 RPS11 RPS12 RPS13 RPS14 RPS15A RPS16 RPS18 RPS19 RPS20 RPS21 RPS23 RPS24 RPS25 RPS26 RPS27A RPS27L RPS28 RPS29 RPS3 RPS3A RPS4X RPS5 RPS6 RPS7 RPS8 RPS9 RPSA2 RRAS RTP4 S100A11 S100A13 S100A14 S100A16 S100A6 S100A9 S100P SCAND1 SCNN1A SCP2 SCTR SDCBP2 SDHAF3 SDHD SELENBP1 SELENOH SELENOW SERF2 SERINC2 SERPINA1 SERPINB1 SERPING1 SF3B5 SFTA2 SGSM3 SH3BGRL2 SH3BGRL3 SHROOM3 SLC12A2 SLC14A1 SLC25A39 SLC33A2 SLC35A3 SLC39A4 SLC3A1 SLC40A1 SLC44A4 SLC4A4 SLC67A1 SLC6A14 SLC6A20 SLC9B2 SLIRP SLPI SLX9 SMAGP SMCO4 SMDT1 SMIM22 SMIM24 SMIM26 SNRPD2 SNRPF SOD1 SOD3 SORD SPCS1 SPDEF SPINK1 SPINK13 SPINK5 SPINT2 SPP1 SPSB2 SPTSSB SQOR SRD5A3 SRP14 SSR4 ST6GALNAC1 STARD10 STMP1 STN1 STXBP2 SUCLG2 SUCNR1 SULT1B1 SULT1C2 SYNGR2 SYT13 SYTL2 TBXAS1 TCEA3 TCEAL8 TCEAL9 TCIM TCN1 TEX264 TFF1 TFF2 TFF3 TIMM10 TIMM8B TINAG TJP3 TLE5 TM4SF4 TM4SF5 TM9SF3 TMA7 TMC4 TMC5 TMED3 TMEM134 TMEM139 TMEM141 TMEM14C TMEM160 TMEM176A TMEM176B TMEM179B TMEM205 TMEM208 TMEM219 TMEM256 TMEM258 TMEM37 TMEM45B TMEM54 TMEM92 TMEM98 TMPRSS4 TMSB10 TMSB4X TNFRSF14 TNFSF10 TOB1 TOMM20 TOMM7 TPD52 TPD52L1 TPT1 TRADD TRAK1 TRAPPC1 TRAPPC2L TRAPPC6A TRIM31 TRIM54 TRNP1 TRPM4 TRPT1 TSPAN1 TSPAN12 TSPAN3 TSPAN8 TSPO TST TWF2 TXN TXNDC17 TXNIP UBA52 UBL5 UGT2B15 UNC5CL UQCC2 UQCR10 UQCRH UQCRQ USE1 USH1C UXT VAMP8 VILL VNN1 VPS28 VSIG1 VSIG2 VSTM2L WDR72 WDR83OS WFDC2 ZDHHC3 ZG16B ZNF524 ZNF90 ZNHIT1
Column: Table_1.xlsx-Cluster_0-Genes; Table_1.xlsx-Cluster_0-gene
Caption: MEG + metastatic cancer cell cluster, we input the significant differentially expressed genes ( **Supplemental Table 1**)  Click here for additional data file

Genes (1997): A2M A4GALT AAMP AASDHPPT ABCE1 ABI2 ABT1 ACADM ACBD6 ACOT13 ACP1 ACSL3 ACTA2 ACTG1 ACTR10 ADAM19 ADI1 ADIPOR1 ADISSP ADM ADRM1 ADSL ADSS2 AEN AGPAT2 AHCTF1 AHSA1 AIFM2 AIMP1 AKAP17A AKAP9 AKIP1 AKIRIN1 AKR7A2 ALDH1A1 ALDH9A1 ALDOA ALG14 ALG2 ALG3 ALKBH5 AMZ2 ANAPC16 ANKH ANKRD12 ANKRD28 ANKRD37 ANKRD46 ANKRD65 ANP32B ANXA5 ANXA6 ANXA9 AOPEP AP3D1 APC APCDD1 APEX1 APH1A APLP1 APOBEC3B APOBEC3C APOD APOO ARF1 ARFGAP3 ARHGAP18 ARID4B ARID5B ARL1 ARL13B ARL2 ARL3 ARL4A ARL5B ARL6IP4 ARL6IP6 ARLN ARMC10 ARMCX2 ARMCX3 ARNT ARNT2 ARPC2 ARPC4 ARPC5 ARRDC3 ARSA ARV1 ASAP1 ASH1L ASH2L ASMTL ASNSD1 ASPSCR1 ASRGL1 ATF1 ATF2 ATF3 ATF4 ATF6 ATG101 ATG12 ATG3 ATIC ATP5F1A ATP5F1C ATP5F1E ATP5MC3 ATP5PB ATP6V0B ATP6V1C1 ATP6V1E1 ATP6V1G1 ATPAF1 ATRAID ATXN10 AUH AURKAIP1 AZI2 AZIN1 B4GALT3 B4GALT7 B9D1 BABAM2 BAG2 BAG3 BAG4 BATF2 BAZ1A BAZ1B BAZ2B BBC3 BBLN BBX BCAS2 BCAS4 BCAT1 BCKDK BCL11A BCL2L13 BCL7B BCL9 BCLAF1 BDP1 BECN1 BET1 BLNK BLOC1S2 BLOC1S4 BLZF1 BMP7 BNIP3 BOD1 BOK BOLA1 BRD2 BRD3 BRI3BP BRIX1 BRK1 BRSK2 BSG BSPRY BTF3L4 BTG1 BTG2 BUD23 BZW1 BZW2 C10orf67 C11orf58 C14orf119 C15orf61 C19orf25 C1QBP C1R C1orf122 C1orf52 C1orf56 C2orf69 C3orf70 C4BPA C6orf62 C8orf33 C8orf76 C9orf78 C9orf85 CAB39L CACHD1 CACYBP CADM1 CALD1 CALM1 CALU CAMLG CARD19 CAV1 CAVIN1 CBS CBX1 CBX4 CBX6 CBY1 CCDC107 CCDC110 CCDC174 CCDC186 CCDC28A CCDC59 CCDC8 CCDC80 CCDC88C CCDC90B CCN1 CCNB1IP1 CCND1 CCNG1 CCNH CCNI CCPG1 CCSER2 CCT2 CCT3 CCT4 CCT5 CCT6A CCT7 CCT8 CD2BP2 CD58 CD79A CD9 CD99 CDC123 CDC26 CDC42EP3 CDC73 CDIPT CDK4 CDK7 CDKN1A CEBPB CEBPD CEBPZ CEL CEP290 CEP350 CEP41 CEP57 CERCAM CERS2 CERS4 CERS6 CFAP210 CFAP36 CFAP68 CFAP97 CFD CFI CFL2 CGNL1 CGRRF1 CHCHD10 CHCHD2 CHCHD4 CHD1 CHD2 CHIC2 CHLSN CHMP1B CHMP2B CHMP4C CHN2 CHORDC1 CHPF CHRAC1 CHRNB1 CHST12 CHTOP CIB1 CIB2 CIBAR1 CINP CIRBP CIRSR CISD1 CISD2 CITED2 CKS1B CKS2 CLBA1 CLDN10 CLIC6 CLK1 CLMN CLN5 CLNS1A CLPP CLTA CLXN CMBL CMSS1 CMTM8 CNBP CNN2 CNN3 CNOT4 CNOT7 CNP CNPY2 CNTRL COA3 COA6 COA8 COBLL1 COL12A1 COL18A1 COL3A1 COL5A2 COL6A2 COL6A3 COL8A1 COL9A3 COLGALT2 COMMD3 COMMD5 COMT COPA COPE COPRS COPS2 COPS3 COPS4 COPS5 COPS6 COPS8 COPZ1 COQ10B COQ4 COQ7 COX20 COX7A2L COXFA4L2 CP CPA1 CPA2 CPA4 CPNE1 CPNE3 CPQ CRBN CRCP CREB3 CREBRF CREG1 CRELD2 CRIP1 CRIP2 CRIPT CRTAP CSGALNACT1 CSGALNACT2 CSNK1A1 CSRNP1 CSRP1 CST1 CTHRC1 CTNNAL1 CTNND2 CTSL CUZD1 CWC22 CWC25 CXXC5 CYB5D1 CYB5R1 CYC1 CYCS CYP20A1 CYP27A1 CYP4V2 CYRIB DAD1 DAP DAP3 DCAF13 DCN DCPS DCTN3 DCTPP1 DCUN1D5 DDIT3 DDOST DDT DDX1 DDX24 DDX39B DDX3Y DDX5 DDX50 DECR1 DEDD2 DENND10 DEPTOR DERL2 DESI2 DGUOK DHPS DHRS4L2 DHRS7 DHRSX DHX29 DHX36 DICER1 DIPK2A DIRAS3 DKK3 DKK4 DLGAP4 DLX4 DNAJA1 DNAJB1 DNAJB11 DNAJB2 DNAJB4 DNAJB6 DNAJB9 DNAJC10 DNAJC12 DNAJC25 DNAJC3 DNAJC30 DNAJC4 DNAJC8 DNAL4 DNALI1 DNPEP DNTTIP2 DOHH DOK7 DOLK DPEP1 DPH3 DPM1 DPP7 DPY30 DPYSL3 DRAM2 DRC9 DRG1 DSTN DUSP1 DUSP11 DUSP12 DUSP23 DYDC2 DYNC1I1 DYNC1I2 DYNC1LI1 DYNLL1 DYNLT2B E2F6 EAPP EBAG9 EBF1 EBNA1BP2 ECE2 ECH1 ECI2 ECSIT EDEM2 EDF1 EEF1B2 EEF1D EEF1E1 EEF1G EEF2 EEF2KMT EFEMP2 EFNA2 EFNA4 EGFL7 EGLN1 EGLN3 EGR1 EGR2 EGR3 EID1 EIF1 EIF1AD EIF1AY EIF1B EIF2A EIF2AK2 EIF2S1 EIF2S3 EIF3D EIF3H EIF3I EIF3J EIF3L EIF3M EIF4A1 EIF4A2 EIF4A3 EIF4E EIF4EBP1 EIF4H EIF5 EIPR1 ELAPOR2 ELF1 ELF5 ELOC EMC2 EMC3 EMC4 EMC6 EMC7 EMP3 EMX2 ENAH ENG ENSA ENTPD3 ENTPD8 ENTREP3 ENY2 EPAS1 EPC1 EPHX1 EPHX4 EPRS1 ERCC1 ERGIC3 ERH ERLEC1 ERO1B ERP27 ERP44 ERRFI1 ESCO1 ESD ETFRF1 ETV4 ETV5 EVA1A EXOSC1 EXOSC3 EXOSC4 EXOSC5 F12 F2R FAH FAIM FAM110B FAM120AOS FAM13A FAM174C FAM204A FAM32A FAM3B FARP1 FARSB FBXO17 FBXO2 FBXO21 FBXO32 FBXO7 FBXO9 FBXW5 FDX1 FDXR FGF12 FGFR1 FGFR1OP2 FH FHL1 FIBCD1 FILIP1 FKBP11 FKBP3 FKBP7 FKBP9 FLAD1 FLOT1 FLRT2 FMNL2 FN1 FNDC3A FNTA FOS FOSB FOXA2 FOXC1 FRG1 FSIP2 FSTL3 FTH1 FUBP1 FUCA2 FUNDC2 FXN FXR1 FXYD1 FYTTD1 FZD7 GABPB1 GADD45B GADD45G GADD45GIP1 GALK1 GAMT GAPDH GAR1 GAS2L1 GATA2 GATM GCA GDAP1 GDF15 GDI2 GDNF GEM GGH GGPS1 GGT5 GHITM GIGYF2 GINM1 GJB1 GLIPR1 GLMP GLOD4 GLRX2 GLRX5 GLUL GMNN GMPPA GMPR GMPR2 GMPS GNAI1 GNB5 GNG10 GNG11 GNG7 GNL1 GOLGA2 GOLGA4 GOLGA5 GOLGA7 GOLGB1 GOLIM4 GOLPH3L GOLT1A GOLT1B GOPC GORASP2 GOSR1 GP2 GPANK1 GPATCH2 GPATCH4 GPBP1 GPC3 GPHRA GPM6B GPR108 GPR137B GPR160 GPR161 GPX4 GRHPR GRPEL1 GSPT1 GSTA4 GSTM4 GTF2A2 GTF2B GTF2F1 GTF3A GTF3C5 GTPBP10 GTPBP4 GTPBP6 GTPBP8 GYG1 H1-0 H2AC6 H2BC21 H2BC5 H3-3B H4C8 HABP4 HADHA HADHB HAT1 HAX1 HBP1 HDAC2 HDHD5 HDLBP HEBP1 HERC5 HERPUD1 HES1 HES6 HEXIM1 HEYL HIBCH HLTF HM13 HMGN1 HMGN2 HMGXB3 HNRNPA0 HNRNPA1 HNRNPA3 HNRNPAB HNRNPC HNRNPDL HNRNPH3 HNRNPK HNRNPM HNRNPR HNRNPU HOMER1 HOMER2 HOMER3 HOOK3 HOXD1 HP HPF1 HPN HSCB HSD17B10 HSD17B11 HSD17B7 HSDL2 HSF1 HSP90AA1 HSP90AB1 HSPA1A HSPA1B HSPA4L HSPA5 HSPA8 HSPA9 HSPB1 HSPD1 HSPE1 HSPH1 HTRA1 IAH1 ICA1 ICE1 ID2 ID3 ID4 IDH2 IDNK IER2 IFI16 IFIH1 IFNGR2 IFRD1 IFT20 IFT25 IFT27 IFT43 IFT57 IFT70A IFT74 IGBP1 IGF1R IGF2 IGFBP2 IGFBP4 IGFBP5 IGSF8 IGSF9 IK ILF2 ILKAP IMMP1L IMP4 IMPA2 IMPDH2 ING5 INHBA INO80 INO80D INPP1 INSM1 INTS13 INTS6 IQSEC1 ISCA1 ISCA2 ISCU ISG20L2 ISLR ISYNA1 ITGA5 ITGB1BP1 ITGBL1 ITM2A ITM2C ITPR2 ITPRID2 ITSN2 IVNS1ABP JADE1 JAGN1 JAK1 JMJD6 JTB JUN KAT6B KAT8 KATNA1 KCND3 KCNQ2 KCNV1 KCTD12 KCTD17 KDELR3 KDF1 KDM5B KHDRBS1 KHDRBS3 KIAA0232 KIAA1217 KIF1A KIF2A KIF3A KIF5B KIRREL2 KLF4 KLHDC2 KLHDC9 KLHL24 KLK1 KMT2E KRIT1 KRT10 KRT17 KXD1 LAMP2 LAMTOR1 LAMTOR2 LAPTM4A LAPTM4B LCMT1 LDHB LEAP2 LEF1 LENG1 LEPROT LETMD1 LGALS1 LGALS3BP LGALS8 LHFPL7 LIMCH1 LIMS1 LMAN2 LMCD1 LMNA LOX LOXL1 LRG1 LRIF1 LRP6 LRP8 LRPAP1 LRRFIP2 LSM1 LSM10 LSM12 LSM2 LSM7 LTAP1 LUM LYAR LYPD1 LYPLAL1 LYRM4 LYSET MACO1 MAD2L1BP MAD2L2 MAF1 MAFF MAGEF1 MAGOH MALSU1 MAN1A2 MAOA MAOB MAP2 MAP3K13 MAP4K5 MAPK10 MAPK1IP1L MAPKAP1 MAPRE1 MATR3 MCC MCL1 MCRIP2 MCTS1 MCUB MDH1 MDH2 MDM2 MEA1 MEAF6 MED10 MED13 MED19 MED28 MED29 MED30 MED31 MED4 MED6 MED8 MEGF9 MEIS1 MEST METTL16 METTL18 METTL21A METTL25B METTL26 METTL4 METTL5 MFAP2 MFAP5 MFF MFGE8 MGAT1 MGP MGST1 MIA3 MID1 MIER1 MIF MIMS1 MIMS2 MIX23 MLEC MLF1 MLXIP MMP2 MOB4 MORC4 MORF4L1 MORF4L2 MORN2 MPC1 MPC2 MPG MPHOSPH10 MPLKIP MPV17 MPV17L MR1 MRC2 MRFAP1 MRNIP MRPL1 MRPL13 MRPL15 MRPL18 MRPL19 MRPL2 MRPL22 MRPL24 MRPL3 MRPL32 MRPL34 MRPL36 MRPL37 MRPL40 MRPL41 MRPL42 MRPL44 MRPL45 MRPL47 MRPL50 MRPL55 MRPL9 MRPS12 MRPS14 MRPS18B MRPS18C MRPS2 MRPS23 MRPS24 MRPS26 MRPS28 MRPS30 MRPS34 MRPS7 MRRF MRTO4 MSANTD4 MSC MSI2 MSRB1 MT1A MT1E MT1M MT2A MTA1 MTCH1 MTCH2 MTDH MTERF2 MTERF4 MTIF3 MTR MTRF1L MTRFR MTX1 MTX2 MUC6 MXRA7 MXRA8 MYADM MYC MYDGF MYG1 MYL9 MYLIP MYNN MYO10 MYO1B NAA20 NAA35 NAA38 NACA NAGK NAP1L1 NAV1 NAXE NCALD NCOR1 NDFIP1 NDN NDNF NDRG1 NDRG3 NDUFA10 NDUFA5 NDUFA6 NDUFA8 NDUFA9 NDUFAB1 NDUFAF2 NDUFB5 NDUFB9 NDUFS1 NDUFS2 NDUFS4 NDUFS7 NDUFV2 NDUFV3 NELFE NENF NES NEU1 NEUROD4 NEXN NFATC1 NFE2L2 NFIC NFKBIA NFKBIL1 NFYB NGDN NGRN NHP2 NIBAN1 NIFK NINJ1 NIPSNAP2 NKAP NME4 NME7 NMRK1 NOAZFP NOC3L NOL7 NOL8 NOP58 NOSIP NOTCH1 NOTUM NPB NPC2 NPM1 NPM3 NQO2 NR0B2 NR1H2 NR2F1 NR3C1 NR4A1 NR4A2 NR4A3 NR5A2 NRBF2 NRBP1 NREP NRG4 NSD3 NSFL1C NSG1 NSL1 NSMCE1 NT5C3A NT5C3B NT5DC1 NTM NTMT1 NTPCR NUCB2 NUCLEOLIN NUDC NUDCD2 NUDT14 NUDT5 NUDT9 NXT1 OARD1 OAZ1 OAZ2 OBSL1 ODC1 ODR4 OLA1 OLFM4 ORAI3 ORMDL1 OSER1 OSGEPL1 OSR2 OSTC OTULINL OVOL1 OXA1L PABIR1 PABPC1 PACSIN3 PAFAH1B1 PAIP2 PAK1IP1 PALLD PAPOLA PAPSS1 PARK7 PARM1 PARP1 PARVB PAX6 PBX1 PCBD1 PCF11 PCM1 PCMT1 PCMTD1 PCNP PCSK1N PDCD2 PDCD4 PDCD6 PDE4DIP PDHX PDIA6 PDLIM2 PDLIM3 PDLIM4 PDRG1 PEBP1 PEF1 PELI2 PELO PER2 PEX11B PFDN2 PFN2 PGCKA1 PGK1 PGRMC2 PHAX PHF20L1 PHF3 PHF5A PHGDH PHLDA1 PHLDA3 PHOSPHO2 PHPT1 PHYH PHYHIPL PI4KB PIAS4 PIERCE1 PIGC PIGF PIGH PIGT PIP4P1 PITHD1 PITPNB PKNOX1 PLA2G2A PLAGL1 PLEKHA3 PLEKHB1 PLEKHF2 PLEKHJ1 PLIN3 PLK2 PLP2 PLPBP PLPP2 PLPP3 PLPP5 PMF1 PMP22 PMVK PNKD PNO1 PNPLA8 PNRC1 PNRC2 PODXL POLB POLE3 POLR1D POLR1F POLR2E POLR2F POLR2K POLR3GL POLR3K POM121C POP7 POU2AF3 POU2F2 PPA2 PPARGC1A PPID PPIE PPIG PPIL4 PPM1B PPM1D PPP1R10 PPP1R11 PPP1R15A PPP1R15B PPP1R1B PPP1R1C PPP1R2 PPP1R3C PPP1R7 PPP2CA PPP2R5A PPP4R2 PPP4R3A PPP6C PQBP1 PRAF2 PRCC PRDM2 PRDX1 PRDX2 PRDX3 PRDX4 PRDX6 PRELID1 PREPL PRKAB2 PRKAR1A PRKRA PRKX PRLHR PRNP PROCR PROX1 PRPF38A PRPF40A PRPS1 PRPSAP2 PRR7 PRRC2C PRSS1 PRSS3 PRUNE1 PRXL2A PRXL2C PSAT1 PSEN2 PSMA3 PSMA7 PSMB1 PSMB2 PSMB4 PSMB5 PSMB6 PSMB7 PSMC1 PSMC2 PSMC5 PSMD11 PSMD12 PSMD14 PSMD2 PSMD4 PSMD8 PSMG1 PTCH1 PTER PTF1A PTGES2 PTGES3 PTGR1 PTK7 PTP4A1 PTP4A3 PTPRS PTRH1 PUF60 PURA PWWP2A PXDN PYCR1 PYCR2 PYURF QTRT2 RAB11FIP1 RAB13 RAB14 RAB17 RAB18 RAB1A RAB28 RAB2A RAB31 RAB34 RAB4A RAB5C RABEP1 RABEPK RABGAP1L RABGGTB RACK1 RAD23A RAD23B RALGDS RAMAC RAMP1 RANBP2 RARRES2 RASEF RASGEF1A RB1CC1 RBBP6 RBM17 RBM18 RBM22 RBM27 RBM48 RBM4B RBM7 RBM8A RBPJ RBX1 RCAN3 RCC1L RCHY1 RDH14 RDX REEP6 REG1A REG1B REG3A REG3G RETREG2 REV3L REXO4 RFC1 RFK RGCC RGN RGS2 RGS3 RGS7 RHBDD2 RHEB RHOBTB3 RHOQ RHOV RIMKLB RIOK1 RIT1 RLBP1 RLF RMND5B RNASEH1 RNASEH2B RNASEK RNF114 RNF115 RNF126 RNF13 RNF130 RNF139 RNF144A RNF145 RNF146 RNF170 RNF186 RNF20 RNF24 RNF5 RO60 RORA RPA2 RPAIN RPAP2 RPF1 RPF2 RPIA RPL15 RPL21 RPL22L1 RPL26 RPL3 RPL4 RPL6 RPL7 RPL7L1 RPL8 RPLP0 RPP38 RPRD2 RPS15 RPS17 RPS19BP1 RPS2 RPS27 RPS4Y1 RPS6KA2 RPSA RPUSD3 RRAGA RRM2B RSBN1 RSBN1L RSL1D1 RSL24D1 RSRC2 RSRP1 RTCB RTN4 RTRAF RUFY1 RUNDC1 RWDD1 RXYLT1 S100A1 S100A3 S100A4 SACK1F SAFB2 SAMM50 SAP18 SAT2 SAV1 SBDS SBNO1 SCAMP3 SCCPDH SCD5 SCFD1 SCGB2A1 SCN9A SCNM1 SCOC SCPEP1 SCUBE2 SDAD1 SDC2 SDCBP SDF2L1 SDHB SDHC SEC11C SEC13 SEC61B SEC61G SEC62 SECISBP2 SEL1L SELENOK SELENOM SELENOP SELENOS SEMA4A SERBP1 SERGEF SERP1 SERPINA3 SERPINA4 SERPINA5 SERPIND1 SERPINE1 SERPINE2 SERPINF1 SERPINH1 SERTAD1 SERTAD3 SET SETD9 SF3A1 SF3B1 SF3B4 SF3B6 SFPQ SFRP2 SGK3 SGPL1 SGTA SH3BGRL SH3BP4 SH3GL1 SH3GLB1 SH3YL1 SHC1 SHISA4 SIAH2 SIKE1 SIL1 SIRT1 SIRT6 SIVA1 SKIC8 SKP1 SLBP SLC20A2 SLC25A11 SLC25A32 SLC25A33 SLC25A4 SLC25A44 SLC25A5 SLC25A6 SLC26A2 SLC26A9 SLC27A2 SLC2A14 SLC2A3 SLC35F3 SLC38A11 SLC39A1 SLC39A3 SLC39A6 SLC39A8 SLC3A2 SLC41A1 SLC43A1 SLC52A2 SLC7A2 SLCO2B1 SLTM SLU7 SMAD1 SMARCA5 SMARCB1 SMC3 SMC5 SMCHD1 SMIM1 SMIM12 SMIM14 SMIM19 SMIM20 SMIM30 SMOC1 SMOC2 SNAI2 SNAP29 SNAPC1 SNAPIN SNCA SNRNP25 SNRNP40 SNRPA1 SNRPB2 SNRPC SNRPE SNTB1 SNU13 SNW1 SNX10 SNX17 SNX2 SNX27 SNX3 SNX6 SOX2 SOX6 SOX8 SP100 SP5 SPAG16 SPAG4 SPAG7 SPART SPATC1L SPCS2 SPESP1 SPG21 SPIRE1 SPNS1 SPR SPRYD7 SPSB1 SPTSSA SPTY2D1 SPX SRF SRI SRP19 SRP72 SRP9 SRPK2 SRPX SRSF10 SRSF3 SRSF4 SRSF5 SRSF7 SRSF9 SSB SSNA1 SSR1 SSR2 SSR3 SSU72 ST13 ST6GALNAC2 ST6GALNAC4 STARD13 STIM2 STK16 STK17A STMN3 STOML2 STRAP STUB1 STX5 STX6 STX8 STXBP1 STXBP6 SUCLG1 SUCO SUGT1 SUMF2 SUMO1 SUMO3 SUPT16H SUPT4H1 SURF1 SURF2 SV2A SV2B SVIL SWI5 SYBU SYCE1 SYDE2 SYF2 SYNE1 SYT8 TACSTD2 TADA3 TAF12 TAF3 TAF7 TAF9 TAGLN2 TANK TARS1 TATDN1 TATDN3 TAX1BP1 TBC1D4 TBCB TBL2 TBPL1 TCEA1 TCEAL4 TCERG1L TCF12 TCF4 TCP1 TCTN1 TDP2 TEAD2 TENT5C TERF1 TESC TEX11 TEX9 TFAP2C TFPI TGFB1I1 TGS1 THAP1 THAP4 THAP7 THBS1 THBS2 THEM4 THEMIS2 THG1L THRAP3 THSD7A THUMPD1 THUMPD3 TIFA TIMM13 TIMM17A TIMM22 TIMM44 TIMM9 TIMMDC1 TIMP1 TIMP3 TIPARP TIPRL TLE4 TLK1 TLN1 TM2D2 TM2D3 TM4SF1 TM7SF3 TM9SF1 TMCO1 TMED10 TMED9 TMEM11 TMEM121 TMEM126A TMEM128 TMEM131L TMEM147 TMEM14A TMEM171 TMEM183A TMEM191C TMEM198 TMEM203 TMEM218 TMEM220 TMEM223 TMEM230 TMEM248 TMEM263 TMEM38B TMEM45A TMEM50B TMEM52 TMEM59 TMEM60 TMEM70 TMEM9 TMEM9B TMX2 TMX4 TNFRSF18 TNIP2 TNNI2 TNS1 TNS3 TOB2 TOMM22 TOP1MT TOPORS TOR1AIP1 TOR1AIP2 TOR3A TP53INP1 TPGS1 TPGS2 TPM2 TPM3 TPM4 TPPP3 TPR TRA2B TRAF3IP2 TRAF4 TRAF5 TRAPPC3 TRAPPC4 TRAPPC5 TRIAP1 TRIB1 TRIB2 TRIB3 TRIM14 TRIM24 TRIP11 TRMO TRMT10A TRMT10C TRMT112 TRMT6 TRNT1 TRUB2 TSC22D1 TSC22D3 TSEN15 TSEN34 TSG101 TSPAN13 TSPAN18 TSPAN4 TSPAN9 TSPYL2 TSTD1 TTC1 TTC19 TTC3 TUBA1A TUBA4A TUBB TUBB2A TUBB2B TUBB4B TUBB6 TUBD1 TUBG1 TUFM TUSC3 TUT4 TUT7 TVP23B TXLNG TXN2 TXNDC15 TXNDC9 TXNL1 TYW3 U2AF1 UAP1 UBA5 UBB UBE2B UBE2D2 UBE2D3 UBE2E1 UBE2E3 UBE2F UBE2G1 UBE2J2 UBE2K UBE2L3 UBE2V1 UBE2V2 UBQLN1 UBXN1 UBXN2A UCHL5 UCK1 UFC1 UFD1 UFSP2 UGDH UGP2 UMPS UNC50 UQCRB URM1 UROD UROS USP1 USP16 USP8 UTP11 UTP23 VAMP2 VAMP4 VAPA VAT1 VCF1 VDAC2 VDAC3 VGLL4 VIL1 VIM VKORC1 VPS25 VPS72 WAC WAPL WBP11 WBP2 WDR12 WDR18 WDR20 WDR43 WDR45B WDR74 WEE1 WNK2 WNT3A WTAP XBP1 XPA XPC XRCC5 XRCC6 XRRA1 YBX1 YBX3 YIF1A YIPF5 YME1L1 YPEL5 YTHDC1 YTHDF2 YWHAE YWHAG YWHAQ YY1 YY1AP1 ZBED1 ZBED11 ZBED5 ZBTB10 ZBTB41 ZC3H15 ZCCHC10 ZDBF2 ZFAND1 ZFAND2A ZFAND2B ZFAND5 ZFAND6 ZFAT ZFHX3 ZFP36L2 ZFR ZHX1 ZMAT3 ZMAT5 ZMYM5 ZNF148 ZNF24 ZNF281 ZNF32 ZNF322 ZNF354A ZNF37A ZNF394 ZNF503 ZNF593 ZNF622 ZNF639 ZNF644 ZNF672 ZNF688 ZNF703 ZNF704 ZNF706 ZNF721 ZNF77 ZNF771 ZNF800 ZNF830 ZNHIT3 ZNRF3 ZPR1 ZSWIM7
Column: Table_1.xlsx-Cluster_1-Genes
Caption: MEG + metastatic cancer cell cluster, we input the significant differentially expressed genes ( **Supplemental Table 1**)  Click here for additional data file

Paper: PMC8155708 (part 1 of 3)
